Paper: PMC13695035
Gene lists read by software from the paper's tables and supplementary files (Rummagene). Names were converted to human gene symbols, whatever the organism studied; row order is not kept.

Column: EVA-19-e70345-s001.docx-4-Gene
Genes (323): NELL1 VPS13C NRXN1 POLR1F HEATR5B ANKMY2 SDR42E2 CEBPB KIAA1217 NDUFA9 PARP4 NHLRC4 LRBA INTS6 EDN3 NFATC2 CYYR1 NCOA5 ZNF618 HDAC4 MYO3B AIRE AHI1 PTN TANK CRADD CASP7 THSD7A RAMP3 EZH2 PPP2R3B FDXACB1 KLHL41 TEX12 RGS7 RAD51B APPL1 MTMR4 F5 TEAD4 CCAR1 MPHOSPH8 GNAS SPIRE2 BBS5 AFG1L CALCA TSNARE1 RBM45 BEND5 GRM8 PRELID3B CCDC191 REPS1 XIRP2 SORCS3 CTSZ MYO3A COL4A3 CARD8 CYB5R2 EYS PPARA GABRB3 PPP2R5C BCO2 EFCAB11 SCN1A SACS SBNO1 G6PC2 PDE11A COL6A6 DGKB FAM237A THSD4 SCAF8 NLGN4Y CACNA1C WASF3 PIGQ POLE FAP ROBO2 NOG RBMS1 NDST2 COBL OSBPL6 DIXDC1 TUBB1 HNRNPA3 CREB3L2 NRG2 KIF26B NCOA2 CERS6 COXFA4 AUTS2 UBR3 TTN DYNC1H1 DLC1 KCNH7 ZWILCH ANKRD44 TSHR NTNG1 TCF25 CACNA2D3 NEO1 KL VGLL2 PCDH9 STOX1 SORCS2 HERC1 MEIS2 POU6F2 MANBA SCAF11 LHFPL1 TENM1 SDK1 SPC25 LRP2 HSF5 CFTR FHL2 REV1 NPAS3 DDX27 HERC2 SPTBN5 BCR DOCK10 SYNE2 DIAPH2 METAP1D PPFIBP2 RBMS3 CRB2 PTS CUL1 FAM13A KCNQ1 AKAP6 FCGBP MEF2A PRR35 NELFCD KMT5A TUBB3 CADPS2 STS GABRG3 TUBGCP5 IL18 ATG7 GBE1 CYB5B B3GALT1 PRMT3 NDST4 RPGRIP1L ZPLD1 TMTC3 CALHM4 SLC4A10 PTPRE PDE3B ABCB11 TENM4 FAT1 ASPM GRID2 TSPAN14 SNX9 MAD1L1 POGZ RUFY2 RNF43 PCBD1 ITGB8 DDX21 SLC25A12 DLAT PLA2R1 METTL24 DNA2 AP1AR ZNF292 ANKIB1 GJA5 ADCY1 NCAM2 NR3C1 LCTL CTNND2 SOX6 PDE4B TLR2 TMC5 SGCG SGCZ RTF2 LRRC4C CAMKMT MB NKAIN3 FAM131B CD40 FASTKD1 RWDD1 EVA1A CYP51A1 KPNA3 DYTN ATP5F1E ETV1 SPOCK3 RNF17 ESR2 CAMK1D TMTC2 RNGTT ARHGAP42 CACNB2 ZNF740 CASS4 ALG9 KITLG MAP3K7 JUP SH3KBP1 PTPRZ1 USP3 CYBRD1 ZNF831 MAPK3 CFAP68 MACROD2 GRHL3 RAB27A HEPH DIAPH3 TJP1 MYOM3 PIP4K2C CDKL5 PSMD14 HAP1 C11orf52 CRYAB CRPPA USP22 DOK6 MTUS2 ULK1 CYRIA PTPRK TCF12 SLC38A11 NFE2L2 ROBO1 TAFA5 PSMA4 HERC3 NTS CCSER1 DMD KCNMA1 BDKRB2 LAMA2 FBXL22 ASIC2 ACCSL STK39 CDH18 SLC12A7 PARK7 ITCH STAG3 PRKCE PDGFD MACC1 IL33R CHRNA5 INPP5A TERF2 KIF6 SCN3A DLGAP2 POC1A STARD13 KAT6B SOBP CAMTA1 TRPC4 CDH22 NRG3 MC1R CRACDL NFAT5 SIL1 AGMO N4BP2 ZDHHC20 FAM184A RSPH9 STK3 SGPL1 CNKSR2 TNFRSF9 SCN9A SYT1 NRK SLC9A3 DAAM2 TUSC3 FRK ADAMTS14 TRAPPC3L

Column: EVA-19-e70345-s001.docx-5-Gene
Genes (273): STAG3 COG7 MSI2 ACSL1 PIP4K2A NRXN1 CACNG3 GRM8 SCARA3 SCN5A NEK11 TCF7L2 ATP5F1E LZTS3 CBX6 CDKAL1 ZDHHC5 MKNK1 TWIST1 DDX27 EDN3 GRM3 ATP10A FYN KIF26B MOBP CRTC1 TUBB1 ADCY7 NHS SMARCD2 NTRK3 ATP2C1 MTMR4 CRIP2 ZNF292 KATNAL1 COL12A1 ABLIM1 ACP3 VWA8 SACM1L ZC3H7B MAP3K15 ANAPC5 RALGPS2 CRIM1 CPED1 CCDC60 ASTN1 AFF3 AKIRIN2 KCNK9 NUP205 ESPL1 VPS13B CYFIP1 TCF25 CSAD P2RY12 ASCC2 DNM1 NRG3 LHFPL1 CSNK1E PLCXD1 STRA6 SCNN1A PLXNA4 TOR1AIP1 CALN1 TNRC6A EXOSC8 BRICD5 ZFAND3 MACROD2 GRM5 MCTP2 TRAF3IP2 POLR1D PPEF1 IL17REL P2RY13 HERC3 EXD3 MYL3 TOR1AIP2 TP53I11 PPP2R3B HSF5 DLG2 CYP11A1 YPEL4 TSPAN18 RGS17 SFMBT2 VAMP1 RBM47 RREB1 RGS22 ZDHHC20 ZRANB3 CCNG2 ME1 TUBB3 CAMTA1 DHRSX POLR1F BAALC ARID1A RPS16 UBAC1 RTN4RL1 EIF4E2 BOC RABGAP1L DENND1B CPNE4 RHOH RBM33 COLEC10 KCND3 KIAA0513 TMEM255B ANGPTL1 DEF8 ZC3H8 DAAM2 OTOF SIN3A ATF7 RTF2 TRAF7 CHSY1 SH3RF3 PTPRG CASP1 MPP3 CLPX MLST8 SUGP1 CGGBP1 TENM1 NIPA1 RGS10 PARVA FRMPD4 HSPB8 CCDC25 PIP5K1C LAMB1 GPR12 GFPT2 SERPING1 MBNL2 URM1 PINX1 NET1 ANKS1A CLP1 PUS7 MRPL57 SHOX UBA5 RSPO2 NPHP3 AKAP9 ITGB8 PDE4B GRAMD4 SDK1 APBA3 MYO1D DSE E4F1 CELSR1 CHRNG ZNF654 FANCA SEMA7A CASS4 ETFBKMT SYNCRIP GRID1 SH3KBP1 RAI2 GABRG3 COP1 ABCC10 TMEM132B TSPAN17 ATPAF1 GART ZNF704 ZNF800 RNF8 PPP1R21 SOCS4 SYNGAP1 REPS2 UMAD1 NDOR1 KLHDC3 ACTR2 RAB26 CDKL5 MYOCD HERC1 ADGRG2 SLC13A5 OSTN SKAP2 LCLAT1 RASA3 IL1RAPL1 ABHD11 RNF43 ZFPM2 CNOT6 BCAS1 STARD13 SUPT20H SNX14 CHLSN PAPPA2 GRIP2 TAFA5 AMOT IKZF1 BRINP2 DLK2 ACAD11 JADE3 KIAA1217 EPC1 PDSS2 PRELID3B HIVEP1 SNAP91 MOB2 ZNF831 SCNN1B NCALD PGP BFSP2 ASIC2 MRPL14 TSPAN4 TSNARE1 DNTTIP1 DDX10 LRRC56 NFRKB AARS2 PDHA2 LIMD1 MC1R MED12L TJP3 SPPL2C SHISA3 CNTN4 KIF21A ADGRL3 SEMA3E NMNAT2 FOXI1 UBE2U SPIRE2 TIAM1 PCSK2 COX10 SKA3

Column: EVA-19-e70345-s001.docx-6-Gene_Symbol
Genes (42): MC1R NRXN1 ASIC2 CAMTA1 SDK1 ZNF831 RNF43 STARD13 TUBB1 LHFPL1 KIAA1217 DAAM2 MTMR4 TSNARE1 ITGB8 HERC1 STAG3 PPP2R3B DDX27 TUBB3 PDE4B CASS4 GABRG3 TAFA5 KIF26B HSF5 MACROD2 SPIRE2 ZDHHC20 GRM8 NRG3 PRELID3B SH3KBP1 HERC3 RTF2 ZNF292 EDN3 POLR1F TENM1 TCF25 CDKL5 ATP5F1E
